Gene lists read by software from the paper's tables and supplementary files (Rummagene). Names were converted to human gene symbols, whatever the organism studied; row order is not kept.

Genes (1501): ABHD6, ALOX15, TRPC3, DTWD2, CCDC92, MYBPC1, ERGIC1, CTSH, IMPDH1, HDAC10, DNASE1L1, ATP6V0D2, FCER1A, AFF1, EXOC2, CLCC1, KIF15, ADPGK, CRACR2A, HBD, DPH5, GLMN, ACAN, CKAP5, ATXN7L3, ADHFE1, ANO3, BBX, BGLAP, CD47, CADPS, BLOC1S3, CD33, DIO2, AP3B1, HMBS, ITPR3, PDF, BACH1, ALOX12, FERMT3, GATA4, C1QA, TSEN54, C6, AMBRA1, NOTCH3, LRRTM4, AFP, ARMC6, DRD2, BAG5, ING4, FBLN1, ADM, AOX1, GTF2A1L, CD22, ETV3, PIGA, FADS2, CSNK1A1L, FASTKD5, HSD17B6, ASS1, POPDC2, ATP2B1, NFS1, TASOR2, CCDC51, CD19, LHX1, CNTNAP2, B3GNT2, ATXN7L1, AEBP2, FGF10, DDRGK1, ACOT11, CRTAP, UBE4B, KNSTRN, IFT38, CHSY3, ARID1B, GATA1, CST1, INHBE, DHX40, MYLK, EPHX1, FLAD1, ADAMTS4, ITIH1, INPPL1, PPP1R1B, CCL4, IGHMBP2, ISL1, CD7, PTER, GRHL1, CRBN, ETV6, GFI1B, EIF1AX, CYP3A43, ART3, FAM3C, PRSS12, ERO1B, CHM, ACTA2, ATAD3C, H3C14, AADAT, EPC2, RPL18, RRP15, PCSK9, ISY1, DUSP3, ANKFY1, ARID5B, CCN2, ATP8B1, HLA-DQA1, CCR1, RYR1, AAR2, SCGB1D1, MRPL17, IL18, ACTR3, DDX41, ADCY10, LARGE2, PCGF2, B4GALT4, DDAH1, BCL6, BAIAP2L1, ATRNL1, HINT2, CHPF2, MAD2L1, GIMAP5, BTD, CLSTN1, GDNF, MYH7B, CHKB, ANKRD24, ABCA1, BANF1, CAPN15, CACNA2D3, FES, MYH11, HEXIM2, ABCC6, CORO1A, PPM1E, EIF4G3, IKZF3, CHKA, CEACAM5, CHCHD10, FGFR1, DGUOK, CD58, ARHGAP21, FOXP1, FOXN1, BPTF, MTCH2, APIP, FZD7, CYP4A22, AP1S1, AXL, ENC1, EDF1, IFNL1, KIAA0319, ANKZF1, NPHP1, CES5A, DGKH, CHRNA2, EFTUD2, CNOT10, ADCY2, SWSAP1, AGRP, CFTR, BTK, LAGE3, AIG1, HPCA, EMC1, DCP1B, BRCA1, COL9A1, DNAJA3, HCN1, CDK12, ATP5MG, OLIG2, ACD, AGAP1, ATP5PB, FXR2, BMPR2, CHMP4B, DND1, CLEC18A, CASP10, ADCY4, NDUFAF7, MRPL24, FAM161A, AXIN1, GATA2, CARS1, DGKQ, FHL2, IHO1, AK1, DNAAF19, OTUB1, CST2, APOB, ATP9A, CXCL16, IFIH1, ABAT, ANKS6, OSBPL1A, BCAS3, ADA, MOB3C, CABP1, B3GNT3, BLTP3A, CRCT1, AGBL2, ARAP2, PRIM1, MIIP, DENND6B, GLI2, KCNQ3, F10, NCAPH, CNPY4, DNAJC5, DNMBP, GM2A, AGPAT3, ANP32E, SYNE2, YJU2B, HTN1, CNOT2, CLDND1, IL23A, CNTNAP1, GGH, ATG10, DBH, DPF3, AP1B1, KLK3, DMD, CHRNB1, APTX, AKR1C1, ERLIN1, IFNGR1, TTC21B, KCNJ12, ACACB, ARMC1, ANO6, EDC3, ARHGAP10, IGSF10, TRMT11, EIF3G, FANCC, IFT122, ATP6V1F, CELF4, CYP51A1, EIF3L, EXT1, FGFR2, ARHGAP17, IKBKG, GUCA1A, SPRED2, BABAM1, CANT1, RBFOX3, TNNC1, CCNG2, ABCC1, MITF, IL12B, CFL1, CNTN2, SFPQ, CCDC91, ACADVL, HYAL3, MARCHF7, APMAP, CA13, GCLC, ACP6, BCAR1, ABHD17A, HUS1B, APC, ERGIC3, NID1, EFNA1, POU3F2, APOC2, BCL3, INPP5E, IFT172, GAB1, NPPA, F5, BMP1, COL9A3, ALMS1, ELAC2, DERL2, FEN1, PAWR, LASP1, LILRA1, CEBPG, ALG2, GOLGA5, ICAM3, OLFM4, DDIT3, ACSL6, CELF1, DCP1A, ENPP1, FNDC4, DCUN1D4, DHTKD1, APOA1, ABCA4, CTSB, COL18A1, DPH1, CISD3, CNTF, ADPRS, DNPH1, FAM81B, CHST15, ARL6IP4, ACTL6A, GRK6, BRAP, CWC22, ALAS1, ACP2, PPFIA3, GUCA2B, DUSP22, CLTC, DNM1, CRHR1, IL13, GPAA1, ACTA1, ANKS4B, ADAR, AMHR2, COL11A2, CST5, IPO8, CP, ARL8A, ACP5, SCN4A, FLCN, RGS14, B3GALT1, PANK1, CHST12, CYP1B1, SLC3A2, CCR2, ATXN2, DPP9, IPO13, FCGR3A, FGF9, AZIN2, AGXT2, BBS5, CDC42BPB, DCTN1, CCL1, AKR7A3, CRACR2B, CAV1, ACADSB, AKAP5, BCL2L11, CD244, DCTD, COQ8A, RIN3, CD151, FAM13A, HSD17B2, HK1, DNAJB8, FGF23, FURIN, CD48, MCL1, GHSR, C1QTNF9, NONO, COPA, AIFM3, KRTAP13-1, F8, KCNC1, HGH1, TAFA1, AMZ2, CEP57, ABCA2, NABP2, KCTD17, ADAT2, COX15, F3, GOLIM4, KASH5, BMP6, AOC2, KRT13, COX11, CA8, HACE1, BLOC1S6, ESCO2, CD68, GATA6, ADH1B, AARS1, PCDH9, ALDOB, CCL14, CCL25, ABCD4, ANTXR2, FHL1, MIDEAS, IGF1, HGFAC, ODAD1, CLDN14, GPD1L, ABCG2, BAZ1B, BICC1, KLC3, DYNLT1, CD28, AP1G1, IDH2, CHAD, GPATCH1, CD81, BCAN, AVL9, CLUH, CASP3, BID, LFNG, ELP6, INCA1, MRPL21, IFT140, MAPK15, AK5, AFAP1, MYBPH, CPSF1, CRMP1, LHX6, DNAAF2, ITGA2, EPB41, NCOA4, ASXL2, AMPD2, MMP10, HOXA2, EBP, FGD1, ALDH7A1, DGKG, CCL22, RABGAP1L, AHNAK, FOXP2, PPIL3, DNTTIP1, ALDH16A1, SLC3A1, CRP, IQGAP2, ADRA1A, NBAS, BIN1, NDUFAF3, OPRL1, KLHL9, ARL6IP1, TPBG, COXFA4, DGKD, DIPK1A, STAG1, PRF1, ADAM10, ADSS1, PAX7, IL10RA, RIT2, MPRIP, NPHP3, HOMER2, LURAP1, CREB3L1, BDNF, ACSS1, CDKN2A, RPL10L, CKB, PLCE1, MSR1, GPR18, CHPT1, DAB2IP, AHI1, CCDC13, HBS1L, DOCK8, AIM2, EDEM2, ADIPOQ, BRIP1, IFT52, GOLGA1, ABCB8, ARSL, NLRC4, OCA2, ATG16L1, L3MBTL2, SLC35A5, ATG9B, CNN1, ANKRD44, IDH1, FSD2, CENPN, BARD1, IL33R, ABL1, ARCN1, CALCR, CCDC136, FKBP3, ESYT1, CCND2, ABHD12B, CSTA, RHO, CLPTM1L, DIS3, DSCAML1, HSD17B1, CCNA1, IGFBP4, B4GALNT4, AGT, CNOT1, FAN1, CRYZ, GSDMB, CEP152, BBS9, AP5B1, DGKZ, PRKACG, CBFA2T3, BRD1, MBNL3, CTSA, CACNA1H, NEO1, AKR1C2, FDX2, MKLN1, CCL21, IFT46, RAB3GAP1, CDKAL1, BSCL2, HOXD13, AQP3, BHMT, KIF6, COQ2, MSL2, RIMS1, EIF3CL, SCAMP1, ASPSCR1, PBX1, DARS2, ATRAID, CTPS1, EFNA4, CDC37, GGT7, BRD4, DSC2, KLHDC4, CIB1, AJAP1, CPSF2, LRP1, KRTAP9-4, CPLX1, GPX3, DLG4, PKD2L1, ARID3A, CTIF, COL6A1, ACTR1A, PYCARD, DDX52, A1CF, CADM1, AASDHPPT, CPLX3, FOXH1, LDLRAP1, AKNA, NOL12, CEBPA, H2AC18, INTS7, CCDC159, CISD2, ADCY3, RAB11FIP5, LMAN1, MAML3, OBP2A, CLN3, BBS10, EID3, CREB3L2, AMD1, ARID3B, NCAN, DLL3, AMY1C, BAD, INTS1, FOXC1, ALK, ASPDH, FBXO17, ELP3, CACNG2, ATP2B3, KRAS, ANKRD28, CALCOCO1, SPANXN3, HPS6, BMPR1B, FBXW2, ACADS, AFF4, CELSR2, DNMT3A, DUSP23, AHR, MLPH, ANXA3, NDFIP1, ADGRL1, TSLIG3A, DNAAF5, BBS7, NEGR1, ANAPC5, COL17A1, ACSL1, ICE2, COQ5, AP4M1, COMMD3-BMI1, METTL2B, ADRM1, GATA5, EML4, CORO7, ARFGEF2, ADAMTS9, CNBP, CLNS1A, SUSD3, DAAM1, CEP95, CACNA1C, COX20, BABAM2, IGSF21, CERS2, ICOS, ESRRG, NOXA1, GATAD2B, CHD3, EMG1, LIMD1, APOA4, CTNND2, BMS1, CDH23, ARPC2, IL3, CACNA1A, NFAT5, CCND1, MUSK, NR2E3, ADAM12, BDH1, ICAM2, CLIC4, ADO, IL1RN, DCAF10, CUBN, BATF2, FBXO6, CPNE8, EFCAB14, DNAJB6, IL15RA, COL6A2, LHPP, CTH, EPHA7, PRPH2, RIGI, ERCC3, IL18R1, ACSL5, TRIM32, NKX2-5, CUX1, IL1A, ABCG8, PROC, AATF, EBI3, CD3D, IFT80, FCAR, DLX5, FREM1, ADRB2, CHRNA3, BCL9, ASCL2, CNPY2, DHODH, GUCY1A1, FOXE1, DMRT3, POGLUT1, MRPS15, CYTH1, CLDN7, MIS12, PTPRN2, KCNE2, APPL1, MMP7, CRADD, DNAJB11, HSF2, ENG, AAAS, FCHO1, GLYCTK, ATP2C2, BMPR1A, CAST, CDKL5, ACTR10, PPP1R12B, ABHD12, ANK3, NRG1, ABCB6, CXCR4, DAP3, COL11A1, CSNK1D, DIDO1, CTC1, NLGN2, MC3R, CBY1, CCDC40, CHORDC1, ADAM19, CCZ1, RFPL4B, CARD16, CREB1, DLGAP1, COL10A1, ACVRL1, NUBP1, FAT1, CCDC158, FRMD8, KIF12, CRNN, RPRD2, GRIP1, ANKH, HNRNPH1, IP6K1, RINT1, GLDC, CDKN1B, GALNT14, BUD31, ERC1, PEX13, HDAC11, FOXRED2, EXD2, FZD4, SCNN1A, AP2A2, DNAJC13, INPP5J, DFFA, ARFGAP2, GNPTAB, ANAPC2, DSG1, CA12, TBC1D2B, CCDC47, COIL, ADAMTS13, CARD6, C5, BRAF, AVPR2, ACKR1, BANK1, CENPE, EPHB1, HEYL, CD84, ARL3, NKX2-1, NRL, CORO2A, ERCC5, HSD3B1, TNFRSF6B, FLT3LG, MAP3K1, DCAF5, RFX3, WAS, PYROXD1, FTO, MPL, RAP2B, EIF2B4, B3GALT2, BNIP3L, ALDH3B1, ATR, EGFR, ERBB3, C1R, NGF, MED10, GH1, DOCK6, KIF7, PLAC9, PACSIN3, ANKRD54, ALKBH3, KIT, CCDC85B, CGRRF1, CFH, GFOD1, GNGT1, CYBB, NGLY1, CYC1, BCL10, FECH, ANKRD55, ISOC1, ATXN7, AARS2, ITM2B, NMB, CR1, AKAP6, CHRNB3, CORT, HLA-B, ARNT, FCHSD2, CRX, ATPAF2, GPC3, ADRA1D, SEC23B, GPATCH2, CHMP5, ORMDL3, HBA1, ADAM15, QSOX2, ANAPC1, EVPL, CD247, CTNND1, ZFTRAF1, ASRGL1, AZGP1, ARHGAP32, NSD1, COQ10A, FRMD5, AIPL1, AAMP, CNTN1, PMVK, HOOK2, CAMTA2, PHF10, MVB12A, CXCL12, ATP13A2, CRISP3, DOCK3, COL4A4, AP3S1, ATG7, EDARADD, APLF, DPM1, BOD1L1, DAB1, B2M, KCNE1, CPE, CEP104, FAM168A, GPATCH2L, IQCE, CSF1R, MAD1L1, CSGALNACT1, LAMA3, APOE, RPLP1, AMH, AGA, ITGB7, MBOAT1, RBP4, CNTFR, ATM, FH, BNC2, BMP8B, DUSP4, EIF3F, BRD7, GATM, CD53, ANKDD1A, SCGB2A2, ACVR2A, NIP7, ARL14, PDZK1, ATF5, KCTD15, CLEC16A, GSTM1, DOK3, COL2A1, NSMCE1, LRPAP1, CD9, C1GALT1, COMMD10, COBLL1, PEX10, CUL7, DENND1B, JRKL, BAP1, ANKRD12, CTDSP2, PRDX5, HIGD1A, C3, MINDY1, ATL1, CDK10, STX4, RTF2, ABCF2, ATP6V1B1, DUOX1, RIOX2, ACAP3, CAAP1, BBS2, ENPP6, ASH2L, CELA1, ANKRD29, BLOC1S2, ACTL8, DNMT3B, PHGDH, PHKA2, ASXL1, MAP2K5, PLCB2, CAB39, DERA, HDAC6, POLE, B9D1, DPM2, ADCYAP1, ATP11C, ABCC9, MTA2, MT-ND1, CLP1, PVRIG, MAP7D1, HINT1, ACTG2, LPL, PHF11, GIT1, ALDH2, PHYHIPL, EGR2, RAI14, GPATCH4, CRLS1, BLM, FGF2, ATXN7L2, ARHGEF26, SDHB, CUTC, GCN1, ATXN1, AGL, ADAMTS1, ITGA8, ADNP, FAP, FGF19, BEST2, A4GNT, ARL14EP, EXOC6, ASCL3, BCKDHB, BAG3, ACOX1, EMD, SAT2, AHCYL2, DNAJC4, AKAP1, TIMMDC1, PYM1, ASPHD2, AADAC, ECM1, CC2D2A, ALAD, APP, HSPG2, IGF2, CYB5A, ABCG5, FTCD, CDH3, ARFGEF1, ANXA9, ACSL3, TTC3, BMP4, BAHD1, ANXA11, B4GALT7, GNAT2, BMP2, ERCC1, ANKS1B, ACSF3, CYSTM1, CXCL2, AP2S1, AMT, DEF6, MED1, LTBP1, MADD, TAMALIN, CLIP1, INO80, CHSY1, CNKSR3, RNF7, DGKA, CD74, GAA, KDM3B, DCTN3, MXD4, GRIK2, CA4, ACE, GATAD2A, DZIP3, CYP1A2, AFG3L2, TICAM1, P4HA3, RAD51C, INTS13, FBXL17, CPT2, ANTXR1, DLC1, DCBLD2, ACOT8, BHMT2, CARM1, KCNE4, ITPA, LAMB2, BICDL2, KRT38, VIPAS39, ANGPT1, NF2, CDK2, LEMD2, MAT1A, GUCA2A, ABHD5, LSM5, CAPN11, FLNA, ATP5F1E, DNAJC30, NRXN3, NID2, DNMT3L, BAG1, FGF3, PRKAR2B, CD3E, MT-ATP6, AREG, DYM, PLA2G3, GUCY1A2, ABCC3, PTPN21, KRTAP12-2, COQ8B, ADCY7, ERAP1, ZNF337, ACOT13, MYLK2, LIG3, ATXN3, AMOTL1, DCLRE1C, HSPBAP1, ATP1B1, MEST, ACHE, INVS, CXXC1, MYL2, ARL4D, CNRIP1, GLI3, PF4, PEX1, ARF3, NUDT5, FLNB, CST3, AGFG1, AP1M2, PALM2AKAP2, IL12A, DBP, ASPM, EMILIN1, ACTR5, ASIP, ORAI1, COMP, MMP15, FUS, RALYL, CA10, LAMTOR1, GNAZ, IP6K3, ARFRP1, MAP3K14, DKK1, PRPF3, CSAD, ATP9B, ERG, HLA-DRB1, BOC, F12, ABCC8, INTS12, F11, BCAT2, ASAP2, CYFIP2, TNFRSF13B, CCP110, APAF1, EPB42, NTRK1, DMXL2, CCDC8, PTPRD, ICE1, FADD, FAM114A1, POPDC1, TNFRSF10A, ADAMTS2, BLK, NOC3L, GDPGP1, DENR, ARGLU1, CCDC149, APOBEC3A, CAPNS1, QRICH2, BCOR, UGT1A1, ZNF232, MT1G, DLK1, CCDC137, IL12RB1, METAP2, GCDH, BICD1, IFNAR1, CDC7, HMGCR, HEMK2, AGMAT, PHPT1, CENPA, FRAS1, TNFRSF4, COL4A3, PISD, CASP4, B4GALT3, KLF15, AKAP11, BAZ1A, NRBF2, ITLN1, FBXO7, CCDC9, DOK7, FBXO44, RPL11, EFEMP2, MAEA, ARHGEF10, LAMTOR2, ADH1A, PDGFRA, KLHL5, ARFGAP1, BCL11A, DYNC2H1, COLEC10, BOD1, EEA1, PADI3, BUD13, AIP, KANSL1, CCL3, ANKS3, WHRN, GID4, CBS, ACAD10, CDC123, CHD9, CAPN7, CD2, C1D, MFSD1, ALB, BBOX1, ADI1, PDS5B, FAM153A, BTNL8, DNLZ, ADAMTS12, BET1, SFMBT1, TNNI2, FOXG1, COL14A1, PLXNA3, DMRTB1, PIGU, C1QL1, BMF, PEX5, HSPB1, F13A1, IAPP, CCDC63, API5, CA14, BRCA2, CYRIB, SGCB, GFM1, CACNA2D1, PRKRA, CNGB1, TAGLN3, CENPO, MED25, ATP1A2, CYP1A1, DEPTOR, PIK3CD, ANKRD52, DNM2, AMMECR1L, CEL, PIK3R2, PGPEP1, BRD9, CYP11B2, DHRS3, GDF9, CD1B, AKAP9, BRF1, PGM2, DEGS2, DNAAF11, DACH1, GPI, SMAD4, CHTF18, DOC2A, GPX1, CHMP1A, MRPS28, APOC1, ALDH9A1, AAGAB, GID8, ANXA6, STAB2, HGD, KHK, ACER3, POLA2, CEP83, COQ3, AASS, COL3A1, MALSU1, PTPRN, CHID1, FARP1, FAM76B, ASAH1, ENTPD2, PPP6R3, CACNA1D, COL13A1, C8A, CDH5, RPL26, ARHGAP29, EPS8L2, FBXO2, AIMP1, CHRNA1, CLASP2, ZNF444, NUDT12, DPT, ERP44, ACO1, KCNB1, GNB1L, ACAP1, ARPC1A, IL10, CALM3, ALCAM, EEF2KMT, NDUFA13, COX5A, SDHA, CHDH, GLI1, CDH13, MLF1, CTDP1, ATL3, CACHD1, BTRC, GGCX, PHF7, LSAMP, CWF19L1, APBB1, CASC3, AKAP13, CYYR1, KDM5B
Column: MGG3-8-e1456-s001.xlsx-Table_S3-Unnamed_1
Caption: internal control. The primer sequences used in the qRT‐PCR assay are listed in Table **S17**  Table S1‐S18  Click here for additional data file

Genes (1868): GRIN2D, SLC25A46, MET, DGCR2, ANAPC5, CCNDBP1, ARPC1B, BLOC1S6, FLNB, MYO1A, TRIM8, APCS, THPO, SPRY4, CD40LG, FGF7, EPHX2, AKR1C1, UCP2, GALK2, P2RX4, MIOX, STAU1, NT5E, CBFB, KLKB1, PHKG2, ORMDL3, DGKD, KCNB2, NOS2, CFAP91, MAL2, MYBPC1, BCAM, GSTO2, TAX1BP3, UPRT, CPLX3, THRA, HLF, INPP5D, KRT75, DENR, HK2, NUP214, RPS20, DCTN4, CORO6, EZH2, RTEL1, NUF2, HSPD1, HIGD1A, FADD, CYP2A6, NAGA, DEGS1, CDKN2AIP, PISD, FGF1, SCAMP2, ERAP1, CAAP1, COL4A3, NSMCE2, MTHFR, APBB2, FAT3, CBFA2T3, LAMB1, CREG1, CYB561D2, SAG, PCGF2, PMPCA, NEGR1, OPN4, ADH1B, GSTO1, HOOK2, LSMEM2, GNPTAB, BPTF, FAM43A, CXCR4, DYNC2LI1, EIPR1, CREB3L1, MICALL2, MAN1A1, SCGB1D1, NPNT, CA11, KIF5C, LFNG, GGCX, ECM1, ZNHIT2, TTC23L, MYB, ITIH1, UGT1A10, GP1BB, SMPD1, EMB, ALAS2, WHRN, CDH13, BRCA2, ATXN7L3, CCZ1, IGSF3, MMP3, SBDS, CEACAM21, NUTM1, RORB, GRIA1, COX5A, AFF1, CDH5, MOG, RINT1, PLA2G2E, SMARCAD1, RPE65, KLK5, ATP6V0A1, DOCK8, NQO1, SDHAF2, KARS1, IFT56, CD46, TRERF1, KIT, ARG1, LRSAM1, SIPA1L1, PTH1R, PAFAH1B1, CCDC92, RAP2B, PIK3R4, SEC11C, USP34, TCEANC, PPP1R37, KLRD1, BLK, COPE, SLC16A1, HEPHL1, RASGRP1, LIPC, RPGR, APOE, PLXDC2, CLIC6, ASGR1, SLC17A1, CHMP6, MED1, SELENOO, DAZAP2, CCDC159, ATP2B3, PVR, SFTPB, MARS2, ENPEP, NDP, ARHGEF10L, UPK3A, CD1B, GALNT11, FAN1, PJA2, FRAT1, BNC2, ASB4, NTN1, GOLGA5, LENG8, WAPL, CSPP1, CAB39L, MVB12A, STX1A, TMEM161A, SPTBN4, LPP, STN1, TGFB3, CCL15, IQSEC1, DAP3, MED24, LRRC4C, AP3B1, VWF, F8, SLC67A1, NPC1, CDK17, FBXO2, COL4A1, GRIN2A, FAT4, RAB7A, NPHP1, BCL6, AK2, FOXP2, ITGA6, DROSHA, PATL1, PDCD1, KCTD21, HGFAC, MRPL39, IFT52, RAG1, MTHFS, GDF6, KCNJ8, LCAT, CCL27, CHN1, S100B, BRIP1, FZD5, CNOT11, RUNDC3A, MGMT, CD28, TACC3, LAMA3, BRD7, CD2BP2, CEP104, PEPD, EGR2, SH3BP5, EOGT, PUF60, HGD, CADPS, OTULIN, EMX1, CNPY3, PPP3CA, RALGDS, TH, UBL7, CRNN, OLIG2, PER3, MKNK1, CTSL, LCE4A, FARP1, FLG, EPHA2, ALAS1, FBLN7, SECTM1, GRIN1, MGST3, PIK3CA, RPS10, CTLA4, GPD1L, SLC4A1AP, NR2F6, FAM13A, PAX2, ODAD1, EDC4, MT-ATP8, EFNA2, ETV1, NECAB2, ZSWIM7, ZFP41, TLR3, ACSL6, AGT, DAB2IP, SARAF, IFI30, KIF23, GPATCH4, HERC2, KANSL1, HTN1, KLK11, LRRC49, SEMA3F, C5AR1, USP39, HSPA12A, EIF1AX, EFL1, ROBO2, ZDHHC7, CFHR1, ZNF446, LTB4R, CAMK2N2, TBC1D23, GAA, TLX3, MITF, HERC1, KIF4B, ATXN3, PDZD4, KCNJ11, D2HGDH, KNL1, TRIM32, HLA-B, ECHDC2, GTF3A, FTCD, CHSY3, TCAP, NFIA, DKK1, MUSK, CHMP1A, CSTB, KLF6, WDR33, PCBP3, MEF2C, KHK, PHYH, CLYBL, JAG2, ANXA6, SLC9B2, DHRS7, ERCC2, BRAP, FBLN5, GPSM1, SLA, MRPL21, GAP43, ANKRD24, DPT, APC, APOC2, AMPD3, MPPED2, INTS4, PCGF3, RAI1, VPS26B, KIAA2013, LCE3C, KCNF1, HNRNPL, CCDC8, TIMCC, RPL26, HSPG2, THAP2, CCND1, FEZ1, FSCN1, PARP3, FKBP2, AASDHPPT, APP, ZNF644, CLK2, BMP3, NFE2L1, GAB1, SMC1A, COLEC11, IFNG, KRT1, CTSD, ANKRD11, KDM8, IFT80, FAU, USP25, SCN4A, ANPEP, DDX20, CTNNA1, PDE8A, BCL10, DPP9, LDB1, ETNK1, EDAR, PDGFRA, CRACR2A, SGCA, STX3, ENO3, GRB10, MYO5A, SACK1H, RBBP8, MTCL1, CCL28, SLC7A11, KIF7, UCKL1, ING5, TLR1, MIPEP, ODAD3, GC, RP2, EEF2, NOG, CCNY, BMPR2, DTWD2, CPSF3, WWOX, ARHGAP35, RHBDD3, MRPL23, CKMT1A, RAB10, GATA2, RAB6A, FKBP9, GUCY1A2, NMBR, LCA5, FLNC, CPT1C, ENTR1, TNFSF12-TNFSF13, INTS5, CCL22, ATP5F1B, KDELR1, NAA11, TSSK6, ACTG2, STRBP, DIPK1A, CST5, EFR3B, B4GALT3, PPARG, CARD8, GMNN, ST3GAL5, HK1, PTEN, TSSK2, GALNT14, DMD, CCR1, SDHC, FKTN, CCDC77, CDK12, L3MBTL1, SCAMP1, PQBP1, IPMK, COX15, STAT6, EFEMP2, ADRA2A, PILRA, NOP53, LHPP, POMK, TBC1D16, SPINK7, SEC23A, CEP19, FOXH1, DDIT3, POU2AF1, FGF2, MYLIP, LMNA, FH, ZIC1, ETV5, ORC5, MECR, IFNL2, PGPEP1, CD3G, CETN3, PDZRN3, MAGT1, HOXC11, CYFIP2, FGFR1, RLF, MC3R, INVS, MBD1, NMNAT1, ZBTB46, MAGOHB, P4HB, GDE1, COL9A1, GOLIM4, UBXN2B, MAP1LC3B2, TEC, CRX, RSRC1, L1TD1, MPV17, ANAPC4, SCNN1B, FAM76B, NCOA6, FUS, KPRP, CEP152, LCMT2, RCCD1, IGSF1, UNC119, EDN1, AGPAT2, SRGN, PLOD3, BSND, GPBP1, LGALS7, ASB3, HTR7, CYP4A11, FAM114A1, LAMTOR4, RUNX2, MUC5B, FHOD1, GATA1, COQ2, STX4, FDX2, GTF2I, MED13L, CFH, CCDC86, PIP4K2B, TBX2, WIPF1, IRF4, GFOD1, CDK10, SFMBT1, SNTG1, MUC13, NEUROD1, SIDT2, ITGA7, NRXN3, RRS1, TEF, JARID2, PPFIA3, PRPF3, OBP2B, GDF15, CRYM, C2CD2, EXOSC9, TRIM65, HSPB3, ACVRL1, PLCG2, HERPUD1, MARCHF6, RBBP6, CA3, NIN, HIBADH, F7, UHRF2, PPP6R2, ROGDI, SPRY1, OTUB1, SOX2, ETV3, LIMD1, NT5DC2, VPS37A, PTGER3, MSL2, IL12B, ORAI1, NEK7, CPT1B, FZD4, GUCY2D, CD19, MGAT5B, NSMCE1, PF4, ERCC6, CHCHD2, DPH5, TGFBR2, ERC1, NDUFA10, ITGAM, GP6, MLLT10, NUDT8, KCNA2, RAD51C, GABPB2, CADPS2, SLC22A1, FADS2, SCMH1, COL6A2, HVCN1, GDF5, SLC4A1, EXOSC4, GBE1, TNFRSF10B, MC1R, MLF2, SDC1, EPHB2, RUNX1T1, PLK3, ZMYND10, GBP1, CLPB, PKNOX2, ELP6, C5, MTCH2, P2RY12, TMEM218, OSTF1, EDEM1, ITPR2, NCAN, EPHA5, EPO, ETV6, CARS1, GRIK3, CA4, TRPC4, MCFD2, OCA2, ALK, CDH3, CSH2, TOMM40, NDE1, CYP3A5, ADCY3, APOBEC1, PLXDC1, NCCRP1, SOX13, LSM6, COX4I1, KLC1, MMP7, NDUFB5, GFRA1, PTDSS2, KBTBD4, CRLF1, CCRL2, CRHR2, IL18R1, GJB2, SH3PXD2A, BCAT2, ALDH5A1, CATSPER4, DLL4, FERMT3, FCGR2A, CEP164, CXCL6, DIAPH1, BCL2L14, CCR5, ZNF592, HOXB13, FKBP5, CD93, DLG2, TSEN54, LIN7C, CENPT, RSF1, MRGBP, SNX16, HIC1, IL4R, IFIT5, IL18RAP, TYMP, PTPN5, OMA1, MTERF3, ZNF639, GYPA, DNAJC4, PSD3, EPS8, RPGRIP1L, BCL7C, INO80B, POP1, PPP1R16B, RAPGEF1, GCDH, RFPL4B, CHD1, CD47, EFCAB14, NR0B1, FEN1, CD63, YIPF2, FANCC, COIL, CRYL1, CHRNA3, UGT1A4, SGF29, IDH2, CD3E, PI4KB, BBS2, ATP9A, ARPC1A, IL13, EFNA4, PMM1, PPP1R16A, PRNP, APOA2, SNAPC4, HSDL2, NFIX, SWSAP1, ZNF45, NPHP3, MAP7, SLC26A11, IL4, SGCD, USB1, AP2S1, KRT14, TEKT2, BLOC1S3, CHID1, DLGAP3, CARD9, IMPDH1, NAA38, ZNF124, ATRIP, C1GALT1, CS, FUT4, FKBP6, MED22, HOMER3, F2R, FNTB, P2RX6, KDM5B, COL18A1, TIGD5, SMARCA4, ANKRD52, IGF2R, TNNI2, BNIP3L, C7, LILRA3, KCNQ4, CALCRL, SH2B3, PHPT1, F11, LHX6, STING1, OXCT2, CPS1, CUL9, PPP3CB, MUC2, EXOC6B, CTDSP2, GLI3, TCP10L, XPNPEP3, NUMBL, STXBP5, LDHB, GRAMD2B, ASB13, ATXN1L, TUT7, HEXIM1, SEC24D, LRRFIP2, DGAT1, CDK5RAP2, POMGNT1, INPP5E, HDDC3, DSG1, BBS9, TMTC3, F3, PEX12, MAEA, PPP2R5E, SHTN1, WFDC5, PIGR, GUCY1A1, CDKAL1, CHPT1, SPCS2, MON2, TIMM23B, CPSF4, CXCL1, AKR1C2, CASR, FOXN3, CYP11A1, LOXL4, SUOX, DTNB, FOXG1, GATA3, NR3C2, SCGB3A2, ATP6V1C2, HUS1, INTS1, FMN2, ZFP1, FKBP8, SF3B1, PROCR, OLFM4, EXOSC10, ALDH3B2, CCDC136, CDKL5, FNIP1, ERAP2, SPRY2, ACTR1A, KRAS, LRRC7, CTSH, C8A, FBXO6, EPHX1, ITCH, FEZ2, RCAN2, SELP, SNRNP70, GTF3C2, GFI1B, EPS8L2, ATP6V1B1, BACH2, LHX4, IGF1, CAMTA2, PVRIG, PSME3IP1, KLK3, RPS26, LAMP1, GPX7, MANBA, C8B, GPC4, KALRN, PGLYRP1, CELA1, LZIC, HMGXB4, GRM4, ELMO1, NSFL1C, SPINT2, ASNS, PTPRT, CST4, PEX14, MTFR1L, SCT, CYP2C19, NAGLU, DGKG, APOA1, CTDNEP1, PCNT, DGUOK, INSL3, PPIL3, NAPB, ARCN1, EHD4, RYR1, PIK3CD, BTK, PTHLH, RNF14, BMPR1A, CYBB, DHRS3, F5, DNAAF1, TRIM46, LTBP4, CALR, ANKS6, ZSCAN25, TRIB1, PDGFC, FGA, DSC3, CISH, KLC3, CACNA1D, DLL1, OLFM1, NCKAP1L, COL2A1, GCSH, RASSF7, MAP3K11, VCAN, STARD3, HABP2, SLC41A1, NEK2, ADCY1, KCNMA1, ESS2, CACNA1C, HAO1, MALT1, PCDH9, CTC1, POC1A, NLRP1, NMUR2, ITSN1, PDE3B, NEK8, CELF1, NAV2, HSD17B1, FLI1, DGKH, PTPRG, TOP2B, IL1R1, TFG, PHF10, FNDC4, ZPBP2, RNF43, IL12RB2, ABCC9, SLC6A3, SATB2, PLEKHA1, SLC39A11, ATP6V0A2, CCT3, RBKS, MGST1, CBX7, ANGPT2, EFHD2, GRM3, GSTM1, CCR10, IDH3B, TTC21B, LYSMD2, ARHGEF26, DPP6, UBAC1, PCM1, NKX3-1, IFIH1, NSMF, LAMB3, PALLD, ACAD9, LRP1, MAGI3, PCYT1A, KLF13, HK3, KLHL13, GPATCH2, ATR, ALDH9A1, GNA15, MON1A, NOTCH1, F12, RELB, PRPSAP1, EML4, POLG, H6PD, CLEC16A, GATA5, SMAD4, IFT88, DDRGK1, AP1S2, NPEPL1, CTH, ORAI3, RPTOR, PTGER2, PHGDH, CLEC12A, GRM5, METTL1, BTBD10, BIRC3, NSF, RETREG3, MYO9B, SCGB2A1, CLUH, LCORL, DNMBP, GRID2, ZNF529, FGFR4, DOK5, ELP2, NR4A2, COA8, HEXA, VPS9D1, MNT, SP4, R3HCC1L, SPHK2, CTSO, RIMKLA, NDUFS3, RYR2, IL27, API5, FREM2, CTSS, CRYAB, PADI3, BCR, USP6, IRF8, DNASE2, IGFBP2, TXNDC16, KCNB1, MALSU1, RIPK1, GRIN2B, CD58, GUCY2C, KIF14, CCZ1B, FUT1, ZDHHC11, ERLIN2, ATXN7, PNPLA2, RAPGEF5, EXOG, GNAS, CRP, ASPM, FER, CRYZ, PPP1R13L, BICRAL, ITPA, EAF2, COMP, LIG4, C1R, HAPLN1, CRIPTO, LMAN2L, NDUFAF2, GM2A, IL33, IFT74, CHEK2, RBMX2, BRAF, PRIM2, SLC38A6, ZNF709, ACKR5, BDNF, HIPK1, OXR1, BMPER, GRB14, FDFT1, GPAA1, PNO1, CNN2, FRMD5, ASPSCR1, PPAN, B3GNT3, GSR, CALB2, BTD, SLC39A6, ZNF512B, PTPRA, RTN3, FANK1, COTL1, PIGQ, COQ3, PLCE1, DSP, FANCM, ABCG8, PEX1, GMPPB, CYP1A2, IL21, LAMTOR1, LRRN3, GGT7, CAMK2G, RSRC2, ZNRF1, HCN2, MMADHC, ICOSLG, CCS, CLPTM1, PHKA2, FAM3C, PLA2G10, ERCC3, CYP2B6, USPL1, CHRNA1, CHDH, GPX3, CYC1, EIF2B4, TMCC2, DPF1, DENND6B, L1CAM, PYHIN1, ATP2B1, AKR1C4, PROX1, INTS7, PAX3, COL4A5, PROC, MASTL, GUCA1B, MMP10, EPAS1, ARL2, NDFIP1, TMBIM6, ART3, PAN2, FOXF1, SLITRK1, SYVN1, PRKG1, NFKBIA, ADH7, RNF135, ADARB1, ZKSCAN1, FCGBP, FBLN1, DDR2, CYTH1, GUCY1B1, COX20, TGFBR1, MED30, DDX41, TRPC4AP, CNGB1, CD27, LEMD2, IL25, SNTB1, SPNS3, RAB3GAP2, METAP2, COQ5, ERCC4, FCN1, MLH1, SERTAD3, ENG, PRSS12, CEL, MIPOL1, EGFL7, RBM15B, STX1B, PRPF31, BIN3, UBXN1, HRAS, MYD88, PHETA1, EYA1, STK24, NDFIP2, GATM, ERP29, SLC22A2, PDLIM4, GNPTG, HUS1B, BMP8B, PNMA5, GLS2, DENND1B, EXT2, TNNC1, FAM234B, EPOR, ATM, FOXK1, BRD4, IL10RB, NTM, AP3S1, NSG2, PKP3, ARL4D, IL12A, PAPPA, ARL10, PMAIP1, SF3B2, TRDMT1, CENPF, NOS3, IFNGR2, GOLPH3L, INTS8, TPO, TPM3, KRT7, GBA1, MPZL2, PGLYRP3, TRMT11, PCDH1, DNAJC5, TAGLN3, GID8, TPX2, KRT81, CIITA, CALCOCO1, HMCN1, ESCO2, CD247, NDUFA11, IL23A, GNL3, AXIN2, KIFBP, WFIKKN1, FRMD6, SH2D1A, IFT172, PRR20A, HBA1, FECH, CNOT10, NRG1, LRRC46, GLRA2, WDR19, TNFRSF9, MRPL51, JAG1, MAGI2, BANP, TARBP2, GHR, KCNJ3, LY9, SRRM1, CLCA1, LSP1, HBS1L, DNAJA4, BABAM2, ZC3H14, SKA1, PLPPR2, C1QB, RPP25L, AMT, ALAD, ERG, MPPE1, L2HGDH, BMP4, SDHB, GJD2, ATE1, MINK1, CIB1, BRINP1, SPINT1, CYTH2, CD3D, BMP1, ECEL1, RPL23, MKLN1, PLEKHB1, EYA2, CPT2, CDC73, AIFM3, COX7A2, CCR4, MPRIP, HDLBP, GPX1, HIVEP1, GPC3, FGF9, KRT4, NABP2, CROCC, MARF1, PEX13, GOSR2, TLX1, DCUN1D5, VPS11, MC4R, PPARGC1B, CDH23, CUX1, IL10RA, COL16A1, DNAJB5, FAP, IER3IP1, NUDT5, NUMA1, TRPC6, SGSM2, CD9, CRABP1, LRCH3, VPS41, KRT27, IFNA1, VRK1, VWA8, AGR2, KIAA1549, COPG1, ATF1, PHF21A, CAPN5, F8A1, FGFR2, MBIP, GLDC, RAB31, CSGALNACT2, FBN2, NUDT16L1, PNPO, CRHR1, WAS, KRT32, TNNT3, SBF1, NTRK3, ACSL3, DPM3, FTO, HCN3, KHDRBS3, PDE4A, ATG3, CASP3, NADSYN1, NREP, NGF, ELN, SEC63, SLC25A35, NACA, CD48, CNTN1, TRIOBP, FOXP4, RPP25, BSCL2, PPCDC, FCER1G, NGEF, ITGA5, NKG7, EIF4G1, TAF4B, ENPP1, CNTNAP1, DCAF5, POLA2, SDCCAG8, ZBTB10, UGT1A1, RHBG, RGS19, CTSK, COPS8, SST, SCGN, CCDC172, PCOLCE2, AP1M2, RAX2, PRKD2, P3H4, CXCR1, HP1BP3, SORL1, SDHA, GIT1, DCXR, ARMC6, FBXL19, C1S, ZNF579, AP5S1, EGFR, ROM1, IL2RB, LONP1, CLGN, ASRGL1, CR1, TNFRSF10A, HGH1, GSDMA, GRB7, CACNA1A, TSPAN2, TSC1, CEBPA, GRHL1, DHH, SMIM12, ADRB2, EMILIN1, CLN3, ILF3, SLC30A1, CDH1, KCNE4, OPRL1, BIN1, BRWD1, CSNK1D, PTN, MARK4, EPB41, ANKZF1, FANCA, BRCA1, ATG9A, EIF3F, LAMA5, VPS33B, INS, POLR1C, CRYAA, HMGCS2, SP8, KIAA0319L, LIN7A, PPP1R12B, GDF9, DNAJB1, HPD, CNPY2, CD244, CCT5, B3GNT2, DCP1A, CDKN2C, RASGRF2, ANP32E, FXYD6, PRIM1, TMEM67, FBXO17, CDKN1B, RABGAP1, NLRP12, HCCS, NANS, BAD, PPL, MUC7, TIGD2, TGFBR3, DGCR8, NPM1, PLBD2, EIF4G3, HELZ2, GNG2, LRRTM2, ARPC2, CCDC102B, ADAMTS5, PHYHIP, MIF4GD, NFASC, HELLS, GATA6, VEGFB, IL23R, GPATCH2L, ALDH2, HLA-DQA1, GLS, ASCC2, BTBD8, POMC, CACNA1H, EZH1, KEAP1, ZBTB38, IQCE, RPS17, CARD16, CNTROB, CD68, RET, NMB, CNNM2, GALC, CFL1, HBE1, ERLIN1, LHX2, PPP1R35, DOK6, MRPL20, BCAN, IFT122, NOL3, FKBP10, KCNQ1, SPIN2B, KBTBD6, DMC1, PTPN4, PDIA2, GFAP, PTPRN, PICALM, GRAMD1B, CAPN3, PDAP1, UTP4, NFIB, CACNG3, COX8A, FURIN, NR2E3, ATG16L1, IL6R, CHORDC1, SURF6, SCNN1A, IFIT2, ENPP3, EMILIN2, APOBEC3G, BCKDHB, EIF2S2, ISLR, NPPB, DOK7, MYO1D, PLEKHA6, BUD13, DCAF7, SLC5A3, PLA1A, EHF, CHRNA5, RETSAT, NTRK1, EMD, ENKD1, GNPDA1, IFT43, CAP1, SPANXN3, NFKBIE, MMP15, NRL, CNOT6L, KRR1, GGT1, CACNB2, COL11A1, MYC, AFF4, NPR3, MINDY1, FGF4, NONO, PLIN1, NBAS, CDC6, OS9, F13B, KITLG, GPT2, BRMS1L, CLK4, CAV2, TFE3, SPTLC1, ALDH1A3, TMX1, TRIM9, IKBKG, ATXN2, HSD3B1, MYRIP, TNFSF14, ERH, ST13, CD79B, PALB2, SCAF4, ARHGAP11A, GLIPR2, ARL14EP, TINF2, TMEM185A, BAHD1, MYNN, ANAPC1, KPNA1, CLIP4, NPDC1, CENPE, CAST, EPSTI1, ENTPD1, ADAM15, KCNE2, CLIP1, DCLRE1C, TRPV4, DMTN, ECD, RHOU, PRDX5, PLA2G15, HSD17B12, PREPL, CD80, TRIM47, KCNG2, SEC14L4, LCE3E, SDSL, WT1, KLHL36, CUL7, GKAP1, CA9, RBP4, MMP1, BTBD2, FOXO1, PLCB4, LMAN1, CORO1A, FANCE, CDC45, FCHO2, MT-ND2, CTNNA2, MRPL4, SLC7A8, KLHL25, SNAI1, DNASE1, ARHGEF11, COL1A1, DDHD1, SULT1A1, CENPO, CIMAP3, PRELID1, TESK1, CTU1, ITPK1, CABLES1, GSTM2, CCNG2, CCNT1, TNNI1, PDE4D, CD84, NPPA, CLTC, DENND2D, EFNA1, ARID1A, CCL4, PDGFRB, BMP5, PCDHB15, FAT1, MAP3K2, HNF1A, EXOC2, G6PC1, PYDC1, TRPC3, DCLK1, ICAM2, DPEP2, RAB4B, MSTN, SF3A1, TUSC3, COMMD4, GRINA, BICDL1, CASP9, P4HA2, HHAT, IGFBP7, RO60, BMPR1B, IKBKB, DGKA, EGF, TSPAN4, COPS3, CSGALNACT1, CXCR6, KMO, FERMT2, COL14A1, MAPT, CHST15, CCR3, ITLN2, STAM2, TMEM126B, NDUFB8, MAU2, EPHB1, NDUFAF3, ITGAD, GCOM1, IFT57, SFPQ, COL17A1, NOS1, NPTX1, ATG9B, MADD, AGFG1, DCTN2, ADRA1A, KIF24, EVA1B, SCAP, SPAG8, GMPPA, CD151, DPH1, FMNL1, ENTPD8, CD34, MYH7B, BCL9, MSX2, FAM219B, MUS81, FZD1, CSTA, NR1I3, COL4A4, CREB1, LRP4, EIF2B2, DENND6A, FOXS1, FXN, CYP17A1, SRD5A1, RFX6, MRPL40, DNAJA2, POC1B, DPF3, NAA25, COL5A1, WDR59, OFD1
Column: MGG3-8-e1456-s001.xlsx-Table_S3-Unnamed_2
Caption: internal control. The primer sequences used in the qRT‐PCR assay are listed in Table **S17**  Table S1‐S18  Click here for additional data file

Paper: PMC7549611 (part 1 of 7)
